Source: Rummagene, which extracts columns of genes from supplementary tables. Genes are given as human symbols even where the study used another organism, and not in the table's order.

Genes (6): MFN1, OPA1, ACTB, FIS1, PISD, MFN2
Column: mmc1.docx-1-Gene

Paper: PMC11719853
